Paper: PMC11557700
Source: Rummagene, which extracts columns of genes from supplementary tables. Genes are given as human symbols even where the study used another organism, and not in the table's order.

Column: 41598_2024_Article_77191.nxml-Table_1-Level
Genes (7): STS C7 C3 C6 C5 C4A C2

Column: 41598_2024_Article_77191.nxml-Table_2-Level
Genes (6): C4A C7 C5 C2 C3 C6
